Paper: PMC11106141
Source: Rummagene, which extracts columns of genes from supplementary tables. Genes are given as human symbols even where the study used another organism, and not in the table's order.

Column: 428_2023_3721_MOESM4_ESM.xlsx-S2-Unnamed_9
Genes (14): APC ARID1A ATR ATRX CDKN2A CREBBP EGFR KEAP1 KRAS MSH6 NF1 RB1 SMARCB1 TP53

Column: 428_2023_3721_MOESM4_ESM.xlsx-S4-Unnamed_1
Genes (1984): A2M AAGAB ABCA12 ABCA3 ABCA5 ABCC3 ABHD2 ABI3BP ABITRAM ABTB3 ACAD8 ACADL ACADM ACADSB ACBD7 ACOX2 ACSL5 ACSM3 ACSM5 ACSS3 ACTA2 ACTG2 ACTN1 ACVR2B ACYP1 ADA2 ADAM19 ADAM23 ADAMTS1 ADAMTS18 ADAMTS6 ADAMTS8 ADCY5 ADD3 ADGRD1 ADGRF1 ADGRF5 ADGRG1 ADGRL3 ADH1B ADH1C ADH7 ADRA2A AEBP1 AFG1L AGA AGBL1 AGER AGMO AGR2 AGR3 AGT AHCYL2 AHI1 AHNAK AHNAK2 AIF1 AIF1L AIM2 AK1 AK4 AK5 AKAP12 AKAP17A AKR1B10 AKR1C1 AKR1C2 AKR1C3 AKR7A3 AKT1 AKT3 ALCAM ALDH1A1 ALDH2 ALDH3A1 ALDH3B1 ALDH3B2 ALKAL1 ALPL AMACR AMBP AMDHD1 AMOT AMZ2 ANAPC1 ANGPTL4 ANK2 ANKRD18A ANKRD23 ANKRD24 ANKRD29 ANKRD44 ANKUB1 ANLN ANO5 ANP32E ANPEP ANTXR2 ANXA1 ANXA13 ANXA2 AOC3 AP5M1 APCDD1 APLP2 APOC1 APOD APOE APOL1 APOL3 APOL4 AQP1 AQP3 AQP5 AREG ARG2 ARHGAP11A ARHGAP15 ARHGAP18 ARHGDIB ARHGEF10L ARHGEF17 ARK2C ARL5A ARMC2 ARMC3 ARMCX2 ARRB1 ART3 ASB10 ASCL1 ASF1A ASL ASPG ASPM ASPN ATAD3C ATF3 ATF7IP2 ATL1 ATOSA ATP10D ATP11A ATP13A3 ATP13A4 ATP1A3 ATP1B1 ATP2B4 ATP2C1 ATP5MK ATP6V0E1 ATP9A ATRNL1 AZGP1 B3GNT6 B4GALNT3 B4GALNT4 B4GALT2 BAALC BACE1 BACE2 BAG4 BAIAP2 BAMBI BARX1 BARX2 BATF3 BBOX1 BCAS1 BCAT1 BCKDHA BCL11A BCL2 BEX1 BHLHE40 BHLHE41 BHMT2 BIVM BLM BLVRB BMAL2 BMP10 BMP3 BMP4 BMP5 BMP6 BMP8A BNC2 BNIPL BRCA2 BRIX1 BRSK1 BRSK2 BSPRY BST2 BTBD2 BTNL9 BUB1 C11orf96 C12orf75 C16orf89 C1R C1orf116 C1orf21 C1orf226 C1orf56 C2CD4B C2CD5 C3 C4BPA C6orf118 C7 C8orf34 CA12 CA8 CABLES1 CABYR CACHD1 CACNA1A CACNA1B CACNA1I CACNA2D1 CACNA2D2 CACNG4 CACYBP CADM1 CADM3 CALCA CALCB CALD1 CALML4 CALR CAMK1D CAMK2B CAMK2N1 CAPN3 CAPN8 CAPRIN2 CAPSL CARD11 CARD16 CARNMT1 CASP5 CASP8AP2 CAT CATSPERT CAVIN1 CAVIN2 CBR1 CBR3 CCAR2 CCDC112 CCDC117 CCDC126 CCDC141 CCDC17 CCDC190 CCDC34 CCDC59 CCDC69 CCDC71L CCL18 CCL19 CCL2 CCL20 CCL4 CCL5 CCN1 CCN2 CCNA2 CCNB1 CCNB2 CCND1 CCND3 CCNE2 CCT2 CD2 CD22 CD34 CD37 CD44 CD48 CD52 CD63 CD74 CD79A CD84 CD9 CD93 CD96 CD99 CDC20 CDC25C CDC42EP1 CDCA3 CDCA7L CDCP1 CDH11 CDH17 CDH19 CDH2 CDH3 CDH5 CDH7 CDK18 CDK6 CDK7 CDKAL1 CDKL2 CDKN2C CDKN3 CEACAM5 CEACAM6 CEBPZ CEL CELF3 CELSR1 CEMIP CENPE CENPF CENPK CENPQ CENPU CENPV CEP126 CEP15 CEP55 CERS4 CES1 CFAP126 CFAP157 CFAP276 CFAP47 CFAP53 CFAP74 CFAP90 CFB CFH CFI CFTR CGA CGN CGNL1 CHAD CHAMP1 CHD9 CHEK1 CHGA CHGB CHI3L1 CHIT1 CHML CHMP2B CHODL CHPT1 CHRDL1 CHRNA5 CHRNB2 CHST1 CHST3 CHST4 CHST9 CHSY1 CIB2 CIITA CIMAP1B CIMAP3 CIMIP1 CIP2A CIRBP CISD3 CISH CIT CKAP2 CKMT1A CKMT1B CKS2 CLCF1 CLDN1 CLDN18 CLDN7 CLEC11A CLEC2B CLGN CLIC2 CLIC3 CLIC6 CLIP3 CLIP4 CLK4 CLMP CLNK CLSPN CLU CMC4 CNGB3 CNKSR3 CNTD1 CNTLN CNTNAP2 COBL COCH COL10A1 COL12A1 COL14A1 COL17A1 COL19A1 COL1A1 COL1A2 COL21A1 COL22A1 COL25A1 COL28A1 COL2A1 COL3A1 COL4A1 COL4A2 COL4A3 COL4A5 COL5A1 COL5A2 COL6A1 COL6A2 COL6A3 COL6A6 COL7A1 COL8A1 COLEC12 CORO1A CORO1C CORO2A COTL1 COX5A COX6B1 COXFA4L2 COXFA4L3 CP CPA3 CPB1 CPE CPLX1 CPM CPS1 CPT1A CPXM2 CRABP1 CRABP2 CRELD2 CRIP1 CRISPLD2 CRLF1 CRMP1 CRTAP CRY2 CRYAB CRYM CRYZ CSF1 CSF3R CSMD2 CST1 CST3 CSTA CTCFL CTNND2 CTSA CTSD CTSE CTSH CTSL CUL5 CXCL1 CXCL11 CXCL12 CXCL13 CXCL14 CXCL16 CXCL17 CXCL2 CXCL3 CXCL5 CXCL8 CXCL9 CYBB CYBRD1 CYFIP2 CYP2C9 CYP4B1 CYP4F11 CYP4F3 CYP4X1 CYP4Z1 CYTIP CYTL1 DAB2 DACH1 DBF4B DCAF13 DCDC1 DCDC2 DCHS2 DCLK2 DCN DDAH1 DDC DDX3Y DDX43 DDX47 DDX60L DEFA5 DEFB1 DEK DEPP1 DGKB DHRS2 DHRS3 DKK1 DKK3 DLC1 DLG1 DLGAP3 DLGAP5 DLK1 DLL3 DLL4 DLX5 DMBT1 DMC1 DMD DMRT2 DNAAF1 DNAH11 DNAH12 DNAH5 DNAH9 DNAJC12 DNAJC15 DNAJC18 DNAJC9 DNAL4 DNALI1 DNM1 DNM3 DOCK5 DOK4 DOK5 DPP10 DPP4 DPYSL3 DRAM1 DRD2 DSC2 DSG2 DSP DST DTNA DUOX1 DUSP1 DUSP16 DUSP2 DUSP5 DUSP6 DUSP7 DYNLT2B E2F6 ECI2 ECT2 EDEM1 EDN1 EEF1A2 EFCAB13 EFEMP1 EFHD2 EFNA1 EFR3B EGFR EGLN3 EGR1 EGR3 EHBP1L1 EHF EIF1AY EIF3I EIF4EBP1 ELAPOR1 ELAVL3 ELF3 ELMO1 ELN ELOVL2 EMB EMCN EML3 EML5 EMP1 EMP2 ENO2 ENO3 ENPP2 ENTPD4 EPAS1 EPB41L2 EPCAM EPG5 EPHA2 EPHA4 EPHA7 EPHB3 EPHB4 EPHX1 EPHX3 EPS8L2 ERAP2 ERBB2 ERBB3 EREG ERGIC2 ERICH5 ERO1B ERP27 ERV3-1 ESCO2 ESRP1 ESRRG ESYT3 ETS2 EVA1C EVC EVL EVPL EXO1 EXOSC9 EXPH5 EYA2 EZH2 F11R F13A1 F3 FABP4 FABP7 FAM111B FAM133A FAM156B FAM171B FAM20A FAM3B FAM9B FANCD2 FANCI FAP FAR2 FAS FAT1 FAT4 FBLN5 FBN1 FBN3 FBP1 FBXO45 FCER1G FCGBP FCGRT FCRL5 FCSK FGB FGD6 FGF12 FGF7 FGFBP2 FGFR2 FGG FGL1 FGL2 FHL2 FILIP1 FLI1 FN1 FOS FOSB FOSL2 FOXA1 FOXF1 FOXI1 FOXI3 FOXJ1 FOXO1 FRAS1 FRMD1 FRMPD2 FRS2 FRZB FSCN1 FST FSTL4 FTCDNL1 FUT1 FUT8 FXYD2 FXYD5 FYCO1 FYN FYRD1 GABPB1 GABRE GABRP GAD1 GADD45B GAGE12H GAGE2B GALNT14 GALNT3 GAREM1 GAS2L3 GAS6 GAS7 GATA2 GATD1 GBP1 GBP3 GCH1 GCLM GCNT2 GCNT3 GDA GDAP1 GEM GFRA3 GGH GGTLC1 GHITM GIMAP7 GINS1 GINS2 GIPC2 GLB1L2 GLI1 GLMP GLRA3 GLS GLYATL2 GM2A GMFG GNAO1 GNAS GNAZ GNG11 GNG4 GNLY GOLGA7B GOLGA8B GOLIM4 GOLPH3 GPAT2 GPC1 GPI GPM6A GPNMB GPR160 GPR183 GPRC5A GPRC5C GPSM2 GPX2 GPX3 GRB10 GRIK3 GRK3 GRM4 GRM8 GRP GRPEL1 GSAP GSDMB GSDMC GSKIP GSR GSTA1 GSTK1 GTSE1 GUCY2C GUK1 GULP1 GZMA GZMH H2AC13 H2AC7 H2AC8 H3C12 H3C2 H3C4 H3C7 H4C11 H4C12 H4C13 H4C3 H4C4 H4C5 HABP4 HACE1 HAUS2 HAVCR1 HBA2 HBB HBEGF HCLS1 HDAC2 HDGFL3 HECW2 HENMT1 HEPACAM2 HERPUD1 HFE HGD HGF HHIPL2 HHLA2 HID1 HILPDA HIPK1 HIPK3 HKDC1 HLA-A HLA-B HLA-C HLA-DMA HLA-DPA1 HLA-DPB1 HLA-DQA1 HLA-DRA HLA-DRB1 HLA-E HMCN1 HMGA2 HMGB2 HMOX1 HNF1A HNRNPA0 HNRNPH3 HNRNPM HOATZ HOOK1 HOOK2 HORMAD1 HOXA5 HOXB4 HOXB6 HOXB9 HOXD13 HOXD8 HP HPCA HRH4 HSD17B13 HSD17B3 HSP90B1 HSPA1A HSPA4L HSPA6 HSPB1 HSPE1 HTRA1 IDH2 IDS IFI27 IFI30 IFI44L IFI6 IFITM2 IFRD1 IFRD2 IGFBP2 IGFBP3 IGFBP5 IGFBP7 IGFBPL1 IGLL5 IGSF10 IGSF9B IKBKB IL12RB2 IL17RB IL1R1 IL32 IL6 IL7R IL9R IMP4 IMPA2 INA INHBA INHBE INMT INPP4B INPP5D INSL6 INSM1 INSM2 IP6K3 IQGAP3 IRAG2 IRF4 IRF8 ISL1 ISY1 ITFG2 ITGA1 ITGA10 ITGA9 ITGB2 ITGB4 ITGB6 ITGB8 ITGBL1 ITK ITLN2 ITPKC ITPRID1 JAKMIP2 JAKMIP3 JARID2 JCHAIN KANK2 KAZN KBTBD7 KCNB2 KCNH2 KCNH5 KCNH6 KCNH7 KCNH8 KCNJ13 KCNJ15 KCNN3 KCNU1 KCTD1 KCTD12 KDM5D KDR KHDRBS2 KHNYN KIF14 KIF15 KIF19 KIF1A KIF4A KIF5C KIT KLF6 KLHDC4 KLHL3 KLHL6 KLK11 KLK13 KLRC1 KLRC2 KLRC3 KLRC4 KLRK1 KNDC1 KNL1 KPNA2 KRT14 KRT16 KRT17 KRT19 KRT5 KRT7 KRTCAP3 KSR1 KTN1 KYNU L3MBTL4 LAMA3 LAMA4 LAMB1 LAMB2 LAMB3 LAMC2 LAMC3 LAMTOR2 LAPTM4B LAPTM5 LARGE2 LCN2 LCP1 LCP2 LDB2 LDLR LDLRAD3 LDOC1 LEF1 LGALS1 LGALS3 LGI2 LGR4 LGR5 LGSN LIG1 LILRA6 LIMCH1 LIPA LIPH LMBRD2 LMCD1 LMNA LMO3 LMOD1 LNX2 LOXL1 LOXL2 LPCAT1 LPGAT1 LPIN3 LPL LRBA LRFN5 LRIG1 LRP10 LRP11 LRP8 LRRC37A3 LRRC7 LRRK2 LRRN4 LSAMP LTBP2 LTBP3 LTBP4 LTF LUC7L LUM LY6E LY6K LY96 LYN LYPD1 LYPLA2 LYVE1 LYZ MACC1 MACROD2 MAFK MAGEA1 MAGEA3 MAGEA6 MAGI2 MAGI3 MAGOH MAL MALL MAMDC2 MAML2 MAN1A1 MANSC1 MAOA MAP10 MAP1B MAP2 MAP3K5 MAP6 MAP7 MAPK8IP1 MARCHF11 MARCO MASP1 MAST4 MASTL MATN2 MBIP MBNL2 MBOAT1 MBTPS1 MCM10 MCM2 MCM4 MCUB MDK MDM2 ME1 MECOM MEGF10 MEIS1 MELK MELTF MEST MET MEX3A MFAP2 MFAP4 MGST1 MICAL1 MID1 MKI67 MLLT11 MLPH MMACHC MMP11 MMP12 MMP14 MMP2 MMP7 MMP9 MMRN1 MND1 MNS1 MOXD1 MPHOSPH9 MPP7 MPZL2 MRC1 MRC2 MRPL48 MRPL50 MRPS21 MS4A2 MS4A4A MS4A6A MS4A8 MSH2 MSL3 MSLN MSMB MSN MSRB1 MT1A MT1B MT1E MT1F MT1G MT1X MT2A MTARC2 MTDH MTG1 MUC1 MUC13 MUC4 MUCL1 MUCL3 MX1 MYB MYBL2 MYBPC1 MYCN MYH11 MYH14 MYH2 MYL9 MYO10 MYO1F MYO3A MYO5B MYOF MYT1 MZB1 MZT1 NAALADL2 NACAD NALF1 NAMPT NAP1L5 NAPSA NBEA NCAM1 NCAPG NCAPG2 NDC1 NDNF NDST1 NDUFA8 NEB NECTIN3 NEDD9 NEFL NEGR1 NEK10 NES NETO2 NEXN NFIA NFIX NFKB2 NFKBIA NFKBIZ NHERF2 NIBAN1 NID1 NINJ2 NKD1 NMU NNMT NOD1 NOMO1 NOP10 NOSTRIN NOTCH1 NOVA1 NOVA2 NOX4 NPBWR1 NPC2 NPLOC4 NPNT NPTX1 NPTXR NQO1 NR0B1 NR2F1 NR4A2 NR4A3 NREP NRG4 NRN1 NRP1 NRSN1 NRXN1 NSD3 NSG2 NT5E NTM NTN4 NTS NUP155 NUP210 OCLN ODAD1 ODC1 OLFM1 OLFM4 OLR1 ONECUT1 ONECUT2 OPN3 OPRK1 ORM2 OSMR OSR1 OTUD3 OTULIN OTULINL OXCT1 OXR1 P4HB PABPC4 PAGR1 PAH PAICS PAIP1 PALM3 PALMD PAQR9 PARM1 PARP2 PAX6 PAX7 PBK PCBD1 PCDH8 PCLAF PCNA PCP4 PCP4L1 PCSK1 PCTP PCYT1B PDCD5 PDE4A PDE4B PDE4D PDGFA PDGFRB PDK2 PDK3 PDK4 PDZK1IP1 PEBP4 PEG10 PER1 PEX5 PEX5L PFDN4 PFN2 PGC PGGHG PHACTR1 PHF3 PHF6 PHF8 PHKG2 PHLDA1 PHPT1 PHYHD1 PHYHIPL PIGP PIGR PIGT PILRB PIM2 PIMREG PIP5K1B PIPOX PKN1 PKP1 PLA2G10 PLA2G1B PLA2G4A PLA2G4E PLA2G6 PLA2G7 PLAAT4 PLAT PLAU PLAUR PLCB1 PLCH2 PLEKHA6 PLEKHG4B PLK2 PLK4 PLLP PLPP6 PLSCR4 PLTP PLXNA2 PM20D2 PMM1 PMP22 PNPLA7 PODN PODNL1 PODXL POFUT2 POLA2 POLG2 POLI POLQ POLR2J2 PON3 POPDC3 POSTN POTEE POU2AF1 POU2AF3 POU2F3 POU5F1 PPARGC1A PPDPF PPFIA2 PPIA PPID PPIH PPL PPM1E PPM1H PPP1R14C PPP1R1A PPP2R5E PRAME PRDM1 PRDX4 PRDX5 PRELP PREPL PREX2 PRF1 PRKAG2 PRKCA PRKDC PRLR PRMT7 PROC PRODH PROM1 PROM2 PROS1 PROX1 PRPS1 PRR15L PRR4 PRSS12 PRSS21 PRSS3 PRSS8 PRTFDC1 PRUNE2 PSENEN PSIP1 PSMB6 PSMB9 PSMD5 PTCH1 PTGDS PTGER1 PTGR1 PTGS2 PTK2B PTK6 PTN PTPN13 PTPN18 PTPRD PTPRE PTPRJ PTPRM PTPRN PTPRN2 PTTG1 PVRIG PXDC1 PYROXD2 QPCT QRICH1 QSOX1 QTRT1 RAB10 RAB11FIP1 RAB25 RAB27A RAB31 RAB32 RAB39A RAB3B RAB3GAP2 RAB3IP RAB5IF RABAC1 RAC2 RACGAP1 RAD51AP1 RAD51AP2 RAD51C RAD54L RAD9B RALBP1 RALGPS2 RAMP2 RAP1GAP RAP1GAP2 RAPH1 RARRES1 RARRES2 RASA3 RASA4 RASAL1 RASD1 RASIP1 RBBP8 RBIS RBM20 RBP1 RBPMS RCOR2 RDH13 REC8 REG1A RET RFC4 RFX4 RGCC RGPD2 RGS1 RGS10 RGS2 RGS5 RGS9BP RHOB RHOBTB2 RHOC RHOD RHOQ RHOU RHOV RHPN2 RIBC2 RIMKLA RIMOC1 RIMS1 RIMS2 RIN2 RMI1 RNASE1 RNASE6 RNASEH2A RND1 RNF103 RNF11 RNF128 RNF149 RNF152 ROBO1 ROR1 RORC ROS1 RPL7L1 RPLP2 RPS26 RPS4Y1 RRM2 RSPH10B RSRC1 RSRP1 RTN4IP1 RTN4RL2 RUMY2 RUMY4 RUNDC3A RUNX1 S100A10 S100A11 S100A14 S100A16 S100A2 S100A4 S100A7 S100A8 S100A9 S100P SAA1 SACK1D SACK1F SAMM50 SAMSN1 SBF1 SBNO1 SCD5 SCEL SCG3 SCG5 SCGB1A1 SCGB2A1 SCGB3A1 SCGB3A2 SCIN SCML2 SCN2A SCN3A SCN8A SCNN1A SCNN1B SCP2 SCPEP1 SDC4 SDHB SDK1 SDR16C5 SEC11C SEC13 SEC24D SEC63 SEL1L SELENBP1 SELPLG SEMA3B SEMA3C SEMA4A SEMA5A SEPTIN11 SERGEF SERINC2 SERPINA3 SERPINA5 SERPINB1 SERPINB3 SERPINB4 SERPINB5 SERPIND1 SERPINE1 SERPING1 SERTAD4 SERTM1 SETBP1 SEZ6L SEZ6L2 SF3B6 SFN SFRP1 SFRP2 SFRP4 SFTPA1 SFTPA2 SFTPC SFTPD SGMS2 SGO1 SGPP1 SGPP2 SH2D3A SH2D4A SH3BGRL3 SH3BP4 SH3GLB1 SHE SHFL SHROOM4 SIK1 SINHCAF SIPA1L3 SIRT2 SIX1 SIX2 SKA3 SKP2 SLAMF7 SLAMF8 SLC11A1 SLC12A2 SLC14A2 SLC15A3 SLC16A14 SLC16A4 SLC22A3 SLC22A31 SLC25A37 SLC25A51 SLC26A9 SLC29A4 SLC2A3 SLC34A2 SLC38A8 SLC39A4 SLC40A1 SLC41A2 SLC44A4 SLC44A5 SLC4A11 SLC4A4 SLC5A1 SLC5A8 SLC6A14 SLC6A15 SLC6A5 SLC6A6 SLC7A11 SLC7A2 SLC7A5 SLC9A9 SLCO2A1 SLCO2B1 SLFN13 SLIT1 SLIT3 SLITRK6 SLPI SMAD7 SMARCA1 SMARCA2 SMARCD3 SMC1B SMN1 SMOC1 SMPDL3A SMPDL3B SNAP25 SNCAIP SND1 SNRPG SNX2 SNX29 SOBP SOD2 SORBS3 SOX1 SOX10 SOX4 SPAG17 SPAG5 SPARC SPARCL1 SPC25 SPDL1 SPHK1 SPINK1 SPIRE2 SPOCK1 SPOCK3 SPON1 SPP1 SPRED1 SPRED2 SPSB4 SPTAN1 SPTB SPTLC3 SPTSSA SQSTM1 SRD5A3 SRGN SRP54 SRP72 SRPRA SRPX SRPX2 SRRM2 SRRM3 SRRM4 SRSF12 SRXN1 SSR3 SST SSX2IP ST18 ST6GAL1 ST6GALNAC1 ST6GALNAC3 ST6GALNAC5 ST6GALNAC6 ST8SIA3 ST8SIA4 STAB2 STAC2 STC1 STEAP1 STEAP2 STEAP4 STK32A STK32B STK33 STK39 STMN2 STOM STON1 STOX1 STRAP STRIP2 STX1A STXBP1 STXBP5L SULF1 SULT1C2 SURF1 SUSD2 SV2B SVIL SYCP2 SYNJ1 SYNPO2 SYP SYT1 SYT12 SYT13 SYT4 SYT5 SYT7 SYTL1 TAC4 TACC2 TACSTD2 TAF7 TAF9 TAGLN TAGLN3 TARBP1 TARP TBC1D1 TBC1D9B TBX2 TBX5 TC2N TCEA3 TCIM TCN1 TEAD4 TEKT1 TENM1 TENT4A TENT5A TENT5C TESC TEX10 TFAP2A TFAP2C TFAP2D TFAP4 TFCP2L1 TFF1 TFF3 TFPI TFPI2 TGFB1 TGFBI TGFBR2 TGM2 THBS1 THEMIS2 THY1 TIMP1 TIMP2 TIMP3 TINAGL1 TKT TLE2 TLE4 TM2D3 TM4SF1 TM4SF4 TMEFF1 TMEM125 TMEM145 TMEM150A TMEM161B TMEM176B TMEM184A TMEM201 TMEM232 TMEM238L TMEM45B TMEM47 TMEM52 TMEM59L TMEM63C TMEM97 TMPO TMPRSS11E TMPRSS13 TMPRSS2 TMPRSS3 TMSB15A TMSB4X TMT1A TMT1B TMTC1 TNC TNFAIP2 TNFAIP3 TNFRSF10B TNFRSF10C TNFRSF10D TNFRSF1A TNFSF10 TNNT1 TNRC6C TNS1 TNXB TOP2A TOPBP1 TP63 TPD52 TPH1 TPM2 TPPP3 TPSB2 TREM1 TRIB3 TRIM2 TRIM22 TRIM24 TRIM29 TRIM31 TRIM69 TRIM9 TRIP10 TRIP6 TRNP1 TRPC6 TRPS1 TRPV4 TSC22D3 TSPAN1 TSPAN5 TSPAN6 TSPAN7 TSPAN8 TTC38 TTK TTR TUBA1A TUBB2A TUBB2B TUSC3 TXNDC5 TYMP TYMS TYROBP UBA7 UBD UBE2C UBE2H UBE2QL1 UBE2S UBE2T UBE2W UBQLN1 UCHL1 UCHL5 UGCG UGDH UGT1A6 UGT8 UNC13A UNC13B UPK3B UQCRHL USP1 USP40 USP5 USP53 UST VANGL2 VCPIP1 VEGFC VEGFD VIL1 VILL VIM VIPR1 VLDLR VNN2 VPS26A VSIR VSTM4 VWA3B VWDE WAS WASHC2C WDR54 WDR72 WDR76 WDR93 WFDC13 WFDC2 WIF1 WIPF1 WLS WNK2 WNT11 WNT5A XAGE1B XAGE2 XBP1 XPR1 YAP1 YBX2 ZBP1 ZBTB16 ZBTB7C ZC3H15 ZCCHC18 ZCCHC24 ZDHHC11 ZDHHC3 ZFP36 ZFP36L1 ZFP36L2 ZFP42 ZFY ZIC1 ZIC5 ZMAT4 ZMYND15 ZNF100 ZNF112 ZNF117 ZNF132 ZNF165 ZNF30 ZNF334 ZNF367 ZNF483 ZNF486 ZNF503 ZNF519 ZNF521 ZNF554 ZNF557 ZNF573 ZNF582 ZNF605 ZNF667 ZNF681 ZNF704 ZNF711 ZNF714 ZNF718 ZNF727 ZNF737 ZNF738 ZNF77 ZNF782 ZNF813 ZNF845 ZNF880 ZNG1E ZSCAN9 ZXDB
